Paper: PMC3575239
Source: Rummagene, which extracts columns of genes from supplementary tables. Genes are given as human symbols even where the study used another organism, and not in the table's order.

Column: 1471-2164-14-95-S4.docx-0-Short_gene_name; 1471-2164-14-95.nxml--Short_gene_name
Caption: For each of the 1,**4**  Additional file 4Base composition properties of G. magnirostris positively selected genes. The genes in bold show a high rate of AT→GC changes. The equilibrium GC content (GC*) was calculated as described by Axelsson et al.[92]  Click here for file
Genes (13): ARSK, FKBP6, ASB6, TRAF7, ANO10, LRR1, C7orf25, P2RY1, SART3, IGF2R, PRKAG3, MFF, XDH

Column: 1471-2164-14-95-S5.docx-0-Short_gene_name
Caption: prior to the split of the zebra finch and G. magnirostris lineages (Additional file **5**)  Additional file 5Positively selected genes along the passerine branch. P-values of less than 0.01 are highlighted in bold  Click here for file
Genes (33): PMS2, XDH, LBR, GMPPB, CLEC16A, CCDC40, AKR1A1, FUCA2, SAMHD1, NRROS, SETD5, TTYH3, TRIM36, DNAI2, SLC4A4, CCDC146, ARMC9, SGMS1, P4HB, DYNC2LI1, ATL2, CHST11, GPR162, SLC52A3, FOXRED1, LRRC34, DTX3L, RAD51B, CFAP58, ATM, TENT5D, PSME4, RNF207
